Paper: PMC5517520 (part 64 of 64)
Source: Rummagene, which extracts columns of genes from supplementary tables. Genes are given as human symbols even where the study used another organism, and not in the table's order.

Column: 41598_2017_5960_MOESM3_ESM.xlsx-Supplementary_Table_3-Unnamed_326
Caption: kinase substrates from PhosphoSitePlus6, we generated high, medium and low stringency consensus motifs for **3**  Supplementary Table 3
Genes (1679): DDX50, GGT7, OSBPL9, SRBD1, MROH7, YEATS2, FAM111A, OBI1, ZFYVE16, ADRM1, OTUB1, MPRIP, RAI1, SLC47A1, CLPTM1L, CD46, SPEN, NACA, SON, XIRP2, SACK1A, ZFAND4, MUC20, HSPB7, CLIP2, MUC1, PRPF40B, SYNM, FLT4, BAZ1A, INTS9, TP53TG5, CEP170, CPNE1, DNMT1, RGS7BP, OR52K1, TLN2, RASAL2, PRRC2A, SHOC1, CACNA1E, MT-ND2, ITSN2, OSBPL6, AGBL2, NBEA, NUDCD3, YTHDC1, NUP54, PEX16, FLT1, KIAA0825, HERC6, CAPS2, TCF12, ZNF704, ADGRV1, MGAT4D, CD96, ELP6, ZFYVE26, ICAM3, HIPK1, CNTN1, INSC, MED1, JAML, ASXL2, JARID2, ADGRG4, MYD88, ITPR1, SIPA1L2, PHLPP2, KITLG, BTBD8, NDST1, APC2, DOCK3, SLC34A2, ZBTB40, TMEM260, NHERF1, CFAP47, CDC25B, GRIP1, BHLHE22, CFAP54, SIAE, SYN3, CRACDL, DCAF1, FAM90A26, STAT6, SHC1, IPO4, CHD8, TCF7L2, CCDC14, GPRIN1, IMPG1, HSF2, RGPD2, PAX8, GOLGA4, TAF1, ARL6IP4, POM121C, PHLPP1, ESX1, SCN9A, KAT6A, DYNC2H1, POMP, ZBED6, ASPM, TBC1D9, SEC23A, TCF7L1, FGFBP1, MXRA5, SOCS6, LETM1, DRC10, C22orf42, RETREG3, ABCB7, DPPA3, MEGF9, CTNND2, TBC1D12, COL6A3, CC2D2B, OTOGL, SYF2, EXOC3, SHANK2, ZNF703, ZC3H12C, PLCB3, PIK3C2A, SERPINI1, FLCN, ATP7B, MSH3, JADE1, HECTD1, GPAT2, SLK, ADAMDEC1, ZNF507, TYW1, HIVEP3, URGCP, ZMYM2, TFE3, RAB11FIP5, AMMECR1, NRG2, MLLT1, FASN, SLTM, ARRDC1, CTNNA1, AGGF1, RAB3GAP1, HIVEP2, PCDH18, GGT6, WDHD1, COL8A2, KANK4, HAO2, TSC2, MEAK7, DOCK1, EIF4ENIF1, CDH8, RAPGEF2, TMEM132B, SALL1, VSX2, TKFC, MGA, MLKL, DDX31, COG1, NUP210, KIF1B, TMBIM4, PKN1, PHF3, RSBN1, NR1D1, ZW10, RPGRIP1, STAT5B, SPAG16, KCNJ11, CEP350, ITPRID2, CCNE2, TSNARE1, PRR16, IL36R, C8G, MUC16, IRS1, FAM90A8, ZMYM4, KLHL34, CASP3, DYRK1A, ERF, MGARP, KIAA1217, MTG2, CENPC, AKAP9, XPOT, IRF2BPL, RASGRF2, HEBP2, BLTP3B, KICS2, COL26A1, ATIC, VPS9D1, ADGRG2, PTPN13, FZD8, FAN1, PRPF40A, TPR, FAM90A10, SLC25A34, ZDHHC7, RALGDS, CDC14B, MEIOC, RFC4, SYNPO2, FBXO4, TMEM243, PRR13, LMTK2, RNF6, KIF13B, GNAT3, BRD10, ACSBG2, CAMSAP2, MACF1, SAMTOR, PPIG, FAM90A7, KMT2A, PNLIPRP1, RGL1, TXNIP, LRRIQ1, SERPINB1, ZBTB4, AFTPH, FRYL, TPCN1, OPN1MW, KIF20B, CERS4, KRT12, KIAA1549L, AHR, AZI2, RAB11FIP1, E2F4, TCEA3, FAM227B, BCORL1, SCN3A, FXYD5, CHD6, AKAP12, MOSPD2, GPR18, PCF11, TRAPPC12, OFD1, GCN1, SETD9, EXPH5, ABTB2, ATP6V0D1, SEZ6L, DNAH1, RP1, FOXC2, SASS6, FYB1, GTF2A1L, SCLT1, GOLGA8B, ECE2, SERPINB4, C3AR1, PRP4K, H2AZ1, SPANXA1, KBTBD7, CROCC2, MAP3K9, EARS2, MICAL2, UIMC1, MINDY1, AKAP6, CATSPER3, ECPAS, HMCN1, VPS8, ZNF644, SLC45A2, TNPO3, SCAP, STRADA, RASGRF1, POU6F2, TMIGD1, PLEKHD1, NPM2, CHRNA3, EPPK1, CDADC1, BICC1, POGZ, CHMP1B, SLC60A1, BCL2L14, ORC1, EEPD1, ZGPAT, KBTBD6, SAMD14, TAOK2, SFSWAP, PDXDC1, CYP26C1, LCORL, WAPL, MED8, OLIG2, RLIM, TDRD15, STRN3, ESF1, ASB3, HOXD4, CCT6A, CTTNBP2NL, FAT4, PNN, TUT1, DENND4C, KCNQ4, ZNF334, CALCOCO2, LAMA1, MTFMT, AP3B1, EPS8, UTP25, AGAP1, PRDM2, MEX3B, CIRSR, BZW2, ERMARD, LMNB1, NAV3, CDC42EP3, SRRM2, BLM, PLXNA3, TTC3, RGS14, CNTN3, PHC2, NHSL1, EHMT1, SHKBP1, ATP10B, MAGEB6B, RPS6KB1, TMC3, PRR32, SDCBP, AKAP13, ICE1, MMP27, OR56B2, UNC93B1, TTC14, UNC13C, EZHIP, HSP90AA1, ZSWIM9, GNPAT, TMEM44, IRS2, S1PR5, MYCBP, SLC36A1, DUOX2, OVGP1, NDST2, PKP4, SMPD1, MAP7, NOX1, OR10A4, GNA12, MYL10, OLIG1, SMC5, DDX60L, CDH5, BRD2, C6orf132, MEX3A, CDC42BPA, CEP162, F8, ANKRD36, TCF20, PI4KA, EXO1, SPPL2C, COMMD9, PASK, CBX2, ZC3H18, TRAK1, RNASET2, HOXD9, TCOF1, PPFIA2, HELZ, TG, NPHS2, MARF1, RTN4, TBC1D14, ACAP3, SOX4, ARHGAP39, LOC102724159, MRTFB, FAM78A, CPLANE1, MYOC, DLGAP5, EFCAB12, HECTD4, SPR, PIGG, ZBBX, LNPEP, SOWAHB, ZNF827, CAPRIN2, HIP1R, AQP7, ZC3H3, METTL13, C2CD2, PIGS, KIF15, FGFR1, AP3B2, SCN5A, MLLT3, TTBK1, SEC14L1, RAD52, BRD4, SMCR8, NR6A1, KANK1, IQSEC2, IL27RA, COL15A1, UBAP2L, CLN3, MACO1, MROH2B, FCHO2, NDST4, ABCB5, POU3F2, RNF213, ALPK2, TMEM59L, SDAD1, VWA3B, MAST1, ATRX, CMAS, C19orf33, DIAPH3, SRCAP, MUC21, PGCKA1, OR13C5, MKRN1, MICALL1, MKI67, MFRP, ADGRF3, DIP2A, SBF1, GINS1, RYK, TIAM2, MARK3, FAM133A, JAK3, ADNP, GRB10, CASP8AP2, PBX1, CLVS1, UBL3, ANKRD34C, CHRM2, MYOM1, ABCA4, TRUB1, SPTBN1, IRAG2, SMG5, ABCD4, TFAP2E, CFDP1, CCDC88B, PLXNA1, WDR70, PLCG2, RAD51AP1, EYA3, INSYN1, IQSEC3, NOLC1, HNRNPCL4, GRB7, PLEKHG5, MYH9, RRP12, CAD, PPP2R5A, MBD4, NKTR, ZNF516, DCLK2, CLCN1, RAD54B, IQCN, LATS1, USP4, HFM1, MVD, CECR2, EXD3, UBE2H, USP54, TLE4, TFEC, SERPINB9, MTA1, DCLK1, ARHGEF18, OGFOD1, YAF2, ASB14, NR2C1, BCL10, IMPG2, EFCAB13, DDX28, HAUS8, HMMR, MAP10, FMN1, RASEF, PLA2G6, TEF, IARS2, SAP130, TRIM13, RPRD2, RGPD8, PPARD, RRBP1, BDP1, TAP1, ROBO4, SRPRA, ADD1, MYH14, NUP62, VIRMA, MUC22, CYP2D6, CD274, DYNC1H1, PRDM15, PCBP4, EPN2, TOPAZ1, KLRC2, FRY, CRYBG3, ANKRD11, DNAAF9, STARD9, AFF2, SLC25A44, PCDH11Y, NUMB, ENOSF1, FAM171A1, CD59, CACNG7, TMEM213, TACC2, WDR35, KIAA1549, SYN2, PRRC2C, DST, EDC4, CEP192, DOCK11, NOD2, INTS12, USF3, SCN1A, KDM3A, MAN2B1, SSNA1, MAGEB1, HIVEP1, SPRED3, DAGLA, SPANXB1, NUP188, SOX18, KIF27, SLC9C2, TENT4A, HADH, SUZ12, CLASRP, SETD2, TRMT9B, NAV2, TRIM31, DNHD1, ECI1, TTC7B, BPTF, FAT1, EMC1, PLEKHM2, LCA5, DSP, YJEFN3, DYM, RECQL, PMS2, TBC1D22A, MAN2C1, GPCPD1, TAF3, TRRAP, MLLT6, OPN1MW3, DLC1, C19orf44, AKAP5, DNAH7, PDZD2, TNXB, DMAP1, PHIP, STOX1, RGS9, MBTD1, PPP2R5D, CELA2A, MTHFR, SERPINE1, PTCD2, P3H1, SPATA12, NAB1, MUC3B, MROH6, ATAD2, GAB2, FOXN3, FREM3, HDAC9, GIGYF2, KLHL1, KLHL14, PCIF1, OPN1LW, EAF2, CNKSR3, RHOBTB2, PCNX3, STON1, PGAM2, PIGQ, CASS4, CCKBR, COG3, ACIN1, USH1C, DACH1, BRCA2, XPO4, LYST, FOS, CHIC1, AFF3, ABCA1, NOL10, KCTD9, PPP6R3, ARMC2, SMPDL3B, FAT3, OR52B2, CAMSAP3, PACS1, ZDHHC8, DCP1A, DAZ3, MYOM2, STAB2, CUL4B, ENDOD1, CFAP97, NR4A1, SYT17, FAM161A, CEP250, SPATA31F3, YTHDC2, PDZRN4, SERPINB13, CYLC2, CREBRF, MLPH, SMPD3, MUC19, NUP210L, ADAM22, MED4, CLIP1, RECQL5, LRIT3, R3HCC1, UFL1, KDM4C, GREB1, WDR45, POU2F1, UBE2E3, RYR3, CDHR2, RIPOR1, TSTD2, NMNAT1, KIF17, NUP133, BAP1, TNKS, ZNF174, CDCA7L, SLAMF6, MEIOSIN, JCAD, SCML4, PWWP2A, OTX1, TAF5, AUTS2, BICRAL, ADAM12, CNPPD1, AFF1, LEKR1, MRTO4, CKAP2, PDHA1, DENND5A, AMIGO3, SIK2, CCDC192, CACNA2D3, KCNK2, HLCS, DNAH5, EHMT2, KRI1, NME8, SASH1, PLAG1, KLF12, ZNF831, ABCA13, P2RY14, SEC16A, LPIN1, UBN1, HNRNPCL1, CKAP4, ZRANB2, SPATA2L, PSMD9, PPP1R12A, ZNF184, PIKFYVE, TSHZ3, PRKD3, PSD, MYO5C, TMEM179, LRRK2, TTI1, PWP2, PKP3, ARFGEF3, TBC1D16, COPG2, GBF1, ASTN2, NUFIP2, LMOD1, SLC26A7, DBNDD2, FANCI, ZFAND6, ZNF808, XPNPEP3, TTC21B, OR52M1, TP53BP1, AP5B1, KCNA3, EPS8L1, ELK4, DIDO1, CENPF, BIN3, ATOSA, ACP3, ATAD5, VPS13D, MAP3K4, HADHA, PMFBP1, UNC80, ASCC3, CDH3, ACSL3, DENND5B, CEBPB, ELF3, CIPC, C22orf31, ABCC5, AHDC1, IDO2, XKR3, DRP2, GLCCI1, DCAF10, CENPL, STK33, DDX60, BRDT, CMIP, CHRNB3, KCNH7, ATP5PO, KALRN, ABCA12, LPO, ZNF473, UACA, IGDCC4, KLF4, CD81, COPG1, CEP128, ZYX, LRIG1, MCTP1, IP6K2, CHRND, HIBADH, OR13C9, SYVN1, IL36G, AKAP11, ANKRD36C, ARAP1, USP47, PBX4, ZCCHC10, PRAG1, RUFY3, UTP14A, SPATA31G1, SLF1, TEX2, SIRPB2, CPAP, TELO2, NRXN3, MDN1, ANKRD50, MAGEC1, ATP6AP1, MAP7D1, BLTP2, ZFHX4, CIP2A, FAM186A, NOP53, MAGEA9, VCP, SRCIN1, CD101, HROB, RIF1, HNRNPC, VPS35L, CELA2B, APPL1, OSBPL8, ABCA9, SCHIP1, CHD1, HAUS3, INTS1, CKAP5, NAF1, NYAP2, IQCJ-SCHIP1, LHX5, PCNX2, PEAK1, SPANXC, MRGPRD, KIF19, ZC2HC1A, KCNB2, TRPM8, CHD2, DUOX1, SH2D6, RESF1, MUC4, OSBPL5, SHANK1, GAPVD1, HUWE1, CLASP1, CAPRIN1, COMT, CDKL5, EXOSC10, OXR1, DNMBP, OR13C2, ATAD2B, TMEM116, CD300LG, KIAA1755, NPAS1, DRC11L, DYNC1I1, GGCX, AXIN2, TTK, PLCL2, AP3D1, CENPE, GLI1, APOB, ZDHHC19, PRDM6, KLRC1, DNAJB4, SPEG, IARS1, CCDC71, ZBTB37, TNFAIP8, FAM90A22, FAM90A9, MUC5B, SGK2, NDC1, KIF13A, ASH1L, TEP1, XPC, SNAPC4, SERPINB6, SCARF1, KDM3B, EVI5, HUNK, SETBP1, CNST, HRNR, POM121, IVNS1ABP, SHROOM2, SERTAD2, GPATCH1, RGPD3, FOXF2, FGF5, CHD9, FEM1C, PSMG3, LCLAT1, NYNRIN, ZNF609, GZMK, SLC7A13, ARID4B, GBP7, ODF2L, MAML3, MYO15B, MUC12, CTDSP2, APOL5, FAM90A23, NCAPD2, ANKS4B, NBAS, USP37, OSGIN1, BRWD3, FAM149A, MTSS2, SETD1B, TMEM11, FSIP2, DLGAP2, SRSF5, IGSF9B, ZNF490, CYP20A1, TDRD6, PLEKHO2, SLC14A2, SERPINC1, FRA10AC1, EIF5, ATP13A2, CEP55, TMED8, OR2L5, SLC10A2, PPFIA3, EPHB6, LRIF1, JMJD6, VPS13B, GCNA, PCLO, LAMA3, MYO15A, MPHOSPH9, CDC14A, GPSM3, C1RL, GTF2E2, NEMF, FRMPD4, WASHC2C, HERC1, CMTM1, GORASP2, TTBK2, UBXN11, GADL1, SLC34A3, UBAP2, DLGAP1, PELP1, MYO1C, GLI2, NCOA2, JPH1, CORO1A, SBF2, MAP3K1, CEP78, GRAMD1C, ZMYM6, CASP10, OPLAH, CRACD, IGSF9, LZTS2, MYH15, SPATA2, TYW1B, PCDH1, EPB41L3, RNF126, AJAP1, PPRC1, KIRREL1, TLE3, BRINP3, CTNNA3, TUBGCP3, KIDINS220, PKD1L3, C7orf25, FAM90A14, ZNF536, COQ8B, AOX1, TRAPPC8, HLA-DRB4, LOXHD1, MYO7B, SLIT3, OS9, PAG1, PPP1R2, NUAK1, CIC, CDKN2AIP, SENP7, GNPNAT1, DAAM1, PCYT2, SACK1D, OPN1MW2, TET3, SERTAD4, FIRRM, CTNNA2, TAOK1, ATXN7, ATG2A, SRRM1, PPP1R26, CD52, APEX2, SPMAP2L, SORL1, NEXMIF, SPANXD, DAZ1, MTNAP1, RBM46, PLEKHG4B, DLEU7, GLI3, CEP164, ALMS1, MDC1, ATP13A1, ZNF148, MUC3A, USP3, WDR17, IFT25, BRAP, ZBTB46, PGK2, PPP1R2B, RIOK2, OR51B2, ZNF608, KNTC1, ZFYVE28, TRDN, CAMSAP1, SERPINB11, NR3C1, CFAP99, ZBTB49, DEPDC5, UBR5, BICRA, FCGR2A, RANBP10, MSL3, RGPD5, TIPE1, MAMDC4, HMGCR, DMP1, ARHGAP21, MX1, PKHD1L1, SRGAP1, SREBF2, HSPA4L, RAD1, ZNF292, TMEM132C, SPATA7, ARID1B, HSFY1, MICAL1, FAM170A, HNF1A, ZNF592, MSR1, LHX1, HDGFL2, ZNF76, AKAP10, MAST3, BCL6B, SRFBP1, CNTLN, SPRY4, HEY1, OTUB2, ATP7A, ZBED1, VAPB, MMP25, NRSN2, CACNB2, TCF3, PCDH15, ARHGEF40, SKIDA1, DNA2, JRKL, KIF20A, CRTAM, PTPN2, RP1L1, CTTNBP2, CEP126, NEDD9, ZXDC, SPRED1, DNAI1, PRAM1, SYNE1, FREM2, MDFI, RGPD4, LCMT2, FAM193B, PIGL, NHS, CABP1, CCDC39, CREM, HCFC1, NAV1, TERF1, PIK3C2G, ESYT2, BRAF, PALLD, GIGYF1, COL18A1, FANCB, INPP5J, TOR4A, ZFAND5, PTPRH, ATN1, CEACAM7, KCNV1, TMEM40, CCSER1, PIK3CD, PNPLA8, IMPDH2, ULK4, FBXO30, SCML2, ZNF106, FCGBP, CARMIL1, GTPBP1, TTN, CCDC159, PDZRN3, ZIC3, VTI1B, RNPS1, SCAF1, RNF26, CEBPG, KIN, BTAF1, FAM114A1, ZNF266, TEX15, SERPINE2, IMPDH1, MANF, DCTN2, WDR3, TTC23, DNTTIP2, CNTNAP3, AMIGO1, SLC34A1, NIN, ANKRD17, GAS2L1, TCF4, ANKRD26, KIF21A, CDK13, LRRFIP1, KIF18A, SCARA3, ZDHHC5, ADGRF5, LPCAT3, CDKAL1, BMX, GOLGA5, EMSY, CASZ1, CCDC30, MAGEB4, CLEC16A, PTPRZ1, FAM169A, SNRNP200, FNIP2, SIPA1, HNRNPCL3, GSDME, TMEM9B, ING3, RBM44, IFT54, PROM2, QSER1, PLEKHG7, CEP295, TNFRSF1B, SLC20A1, PRG4, CTDP1, PCLAF, TTLL4, HSPG2, CASKIN2, EPHA2, CEACAM20, BLTP1, SATB2, GPR32, CCNT2, NCF4, LAMA4, UFSP2, SLC30A1, GZMA, TEC, NKX6-1, GTF2F1, EPS15, LRRC9, SETD6, HEATR9, PCNX1, CNOT6L, RAD51, CCT6B, ANLN, ARHGEF28, ARPP21, BRWD1, MED13, STX5, GTPBP10, IFIT3, AHNAK2, RPL6, SDCBP2, ZNF207, CASP9, LRRC1, PLCE1, DENND2B, CUL1, TNFAIP1, KIAA0513, HIPK2, MICAL3, CNTNAP3B, NEK4, CHAMP1, UNC5A, CGN, APC, SGO2, MAP1A, MAST2, ERVMER34-1, DAZ4, DLG5, SMG6, NFE2L1, ZIC2, CUX2, SCN10A, GRB14, ARHGAP32, GCGR, TMEM232, PIDD1, GON4L, CIAPIN1, ADH7, RGPD1, OR5M11, C12orf56, FEM1B, SH3PXD2A, RPS6KA2, RBM20, ZBTB38, INTS11, PMEL, YY1AP1, TSEN54, SDK2, ZC3H13, IL31, PCDHGA11, OR1I1, NOL8, MAMDC2, ARHGEF26, TDRKH, NXF2, FANCD2, SDR42E2, MAST4, ERAP1, USP42, MYBL2, RAD21, FBXW11, KCNJ10, PIRT, BPIFB3, C19orf73, MTOR, VAMP4, CTF1, KCNB1, SIMC1, SERPINB10, RFX8, FOXI3, EAF1, NR1H2, ANK3, SPATA31D1, NEFH, SH2B2, KCNMA1, USP14, DOCK4, MTUS2, WDR62, C10orf88, MTMR1, ABCA6, SLC2A1, GPR101, POU3F3, RBBP5, EXOC1, LRRCC1, MTA3, MYH3, AARS2, DPF3, BEND6, KRT3, MYO9B, ERBIN, SALL2, UBR2, MCAM, CCDC88C, CFAP46, EYS, MMP13, SLCO5A1, NFE2L2, PEX5L, C1orf185, RANBP2, ADCY1, RASSF8, ATP5F1A, DDIT4, FGD6, DPH6, BCL7B, AZU1, SH2B1, GTF2IRD1, RETSAT, SMG8, PPFIA4, FER, ZFP69B, ATXN7L1, SEC23B, WNK1, DHTKD1, HNRNPCL2, TSC22D1, SNAP91, EP400, FOXRED2, SMTN, LRRC7, BRPF1, OPRPN, CWC22, CLCN7, HJV, RTF1, ARID1A, ARAP3, DENND1C, BICDL1, FNDC7, DSPP, RNF111, GPR132, SERPINB8, AKNAD1, TAF1L, SHROOM3, KMT2D, RALGPS2, CYP2D7, SLC18A2, TCERG1L, NR3C2, BCAP29, SETD1A, DAW1, CELSR3, ATF6B, LRFN2, FAM133B, STAT5A, DCAF5, ARHGAP33, IL25, ZNF865, MECOM, ATF7IP, CHL1, CTDSPL, PRRT2, SGSM1, INTS8, GTF2IRD2B, LIN9, SLMAP, POLR3G, SLC36A3, OTOF, POU3F4, NCKAP5, PML, JAG1, NCOR1, SNX5, OR7C2, L1TD1, ERGIC2, GPRIN3, ANKRD30A, PACRGL, AXDND1, SPARCL1, TMF1, CDH1, MEGF6, ITGB1BP1, WDR87, DCAF4L1, ZDBF2, NIT2, FOXB1, ERP29, MUC17, HM13, ICAM5, CCDC148, ARHGAP31, EEA1, DIP2B, RELN, CMPK2, PNISR, HDAC4, CPSF1, TNRC18, JMJD1C, STK10, MLLT10, CCDC110, THADA, GFRA1, TBC1D7, KRT76, NAP1L3, SLX4IP, FNBP1L, MBD5, RAB3GAP2, RALYL, NUMBL, CMTR1, ANO7, CNNM2, PLCB4, USP24, MED13L, BIRC6, SHE, LRRC75B, HOXD13, CPEB3, BEND3, ASXL3, HEG1, ZBTB18, ZNF638, ZNF134, GSDMA, CNTN6, MED19, MBTPS2, CEP290, CDKN1B, KLHL20, MTF2

Column: 41598_2017_5960_MOESM3_ESM.xlsx-Supplementary_Table_3-Unnamed_328
Caption: kinase substrates from PhosphoSitePlus6, we generated high, medium and low stringency consensus motifs for **3**  Supplementary Table 3
Genes (320): ROBO3, FANCA, SCRN3, GLRB, TRIP11, PRRC2C, NTRK3, CCDC66, COQ8A, BLTP2, PPP2R3A, ZAN, PIGB, FRMPD3, COL17A1, SEC24D, SPDYC, WASHC5, MDM2, KIAA1586, MUC12, SPTBN1, MYO10, KY, PIBF1, BPNT1, DCAF4L2, RBM12B, CDK12, DDHD2, SETD1A, NTRK2, VKORC1L1, SPATA31H1, WDR75, NCOA5, AGPAT1, ZNF285, ZC3H11D, TGFBI, IFNAR1, TSC22D2, YLPM1, TAF1L, TSC22D1, MYOM1, PLSCR5, TEDDM1, CTAGE8, COPA, RAD51B, AFDN, CDC23, EML4, GRM2, DMXL1, DIS3L2, CARD9, ANKMY1, RBBP8NL, SECISBP2, TRIM42, GRIK5, EPHB3, PPP4C, ACAD11, PGM2, ABLIM3, TGFB1, CCDC39, GNL2, CTAGE6, PARD3B, FBXO21, RBM24, KLHL22, RALGAPA2, LRP5, ABHD12, MAMDC2, ADAMTS10, ADAP1, EPHB1, CYLD, ASCC1, STK35, ZNF768, LRBA, MCMDC2, GRM4, TLE1, ZZZ3, TTC39C, MARF1, TSC22D3, GREB1L, WHRN, AKAP11, STAP2, LRP2, METTL6, AXIN2, VWA1, EPHA6, GID4, SYK, NETO2, PNPO, MRGPRD, TMEM120B, ASIC5, MOGS, JHY, LAMA3, ELFN2, NUP210, AP5Z1, EPHA4, FAT1, MIA2, FANCB, FOXE3, ITFG1, NDNF, SIVA1, PCNX3, RIOK2, COL20A1, THSD1, L1CAM, ITIH3, ATP8A2, EDIL3, TBC1D25, NBPF6, TBPL2, TLE3, SLC35G3, TTN, IGFBP1, NOX1, MED12, IRX1, COA5, TTC14, ABLIM1, EPHA3, LRFN4, KRTAP6-3, DDX50, MIS18BP1, FZD7, MED13, MYO18B, LMAN1, ADCY3, CDK15, NCSTN, ASXL2, LAMA1, ARHGDIG, CPN1, CDKL5, KCP, AVIL, TAS2R46, IRGC, HDX, SFPQ, CD34, QRICH1, SORCS1, GGPS1, RPN1, CRNKL1, CTAGE9, PRR23E, MSRA, ZC3H12C, SV2B, GGCX, MAF1, GRIK4, NAV3, CRYBG3, NOS1, IGF2R, GTF2E2, HOXA11, CRHR2, EPG5, PLCE1, LACTB, TERB2, SNAI1, MRPL35, RACK1, TAF1, SDK2, LRIG1, PIKFYVE, CACNA1A, WASHC4, GSTO2, KDM4C, INTS6, EGLN2, SV2A, TH, FAP, TRPM3, USH2A, UAP1, DIDO1, FAT2, HERC3, SYNRG, SELENOW, CHAC1, PTPRQ, ENPP2, ARHGAP24, CFH, PLOD1, UMODL1, ZPBP, SARAF, MAP1B, CTSL, ERICH6B, PLAAT3, USP4, ADGRL2, LARP1, MTF2, NUP210L, ZNF850, IGFN1, PLSCR4, ZFHX3, ZGRF1, NAA25, LRP1B, OVCH1, CST9L, COL6A6, PLEKHG5, GJA1, GKN1, AFF4, ZNF608, MACF1, CDC50A, GBE1, MGAT5B, ITK, EMSY, KCNG4, WDR1, FLG2, SRP54, CWF19L2, OR13A1, ADCY8, AFM, TTC3, INHBB, EGLN1, POGLUT3, CTAGE4, VPS13A, KLF10, EGLN3, KRT1, SLC26A5, TCERG1, NRL, KANK4, INPP5A, KCNK15, ADAM22, PKHD1L1, PAQR8, ECI2, DNHD1, HYCC1, ADAR, EIF3J, TLE4, MROH1, PTPRT, MYO1H, NBPF4, PC, ZNF233, MCOLN2, TLE2, ABCC5, IL13RA1, NUDT6, NRIP1, PLAAT2, CTAGE1, SETD2, FBN1, AGO2, CCDC138, DNAH1, SLAIN2, PRPF8, KIAA1671, DNASE2B, HASPIN, TYK2, NIBAN2, APPL1, RAMAC, KIRREL1, ALPI, CTAGE15

Column: 41598_2017_5960_MOESM3_ESM.xlsx-Supplementary_Table_3-Unnamed_329
Caption: kinase substrates from PhosphoSitePlus6, we generated high, medium and low stringency consensus motifs for **3**  Supplementary Table 3
Genes (54): PLEKHN1, GATA6, LILRA4, EMSY, CRTC2, ADAMTS4, PSRC1, PRG4, LMOD1, KANSL1, ZFHX4, CDH8, ABI3BP, CSNK1D, DEFB130A, SORCS2, NR2E3, MED23, POGLUT3, ZFC3H1, CACNA1S, ICE1, KBTBD13, CLCA4, SEMA6D, NOL4L, TRIM59, MTBP, PDZD2, PABIR2, MUC5AC, ERCC6L2, TANC2, INO80, MUC3A, EGFL6, ANLN, FSD1L, EGR2, NPAT, MIOS, LMNA, NPDC1, OMG, MARK4, BCAS3, EHBP1, RB1, BRD10, NFIB, GPRIN3, MUC16, WNK4, IQCK

Column: 41598_2017_5960_MOESM3_ESM.xlsx-Supplementary_Table_3-Unnamed_330
Caption: kinase substrates from PhosphoSitePlus6, we generated high, medium and low stringency consensus motifs for **3**  Supplementary Table 3
Genes (90): SRPRB, MDN1, GRM4, ECE1, OTOG, INO80D, NXF2, SPAG8, SETD2, SPATA31F1, PROSER3, AMIGO2, PPFIA2, NPHS1, SETD1B, KCTD9, RAB20, TTLL8, SKIC8, FAM171A1, NOP9, ALX4, CELSR3, GFOD1, GJA3, PDE4DIP, SPNS3, ELAC1, RREB1, PI4KA, FHOD3, USP24, ARHGAP33, PHF13, PRAG1, GHDC, CFAP97, SRCAP, MEI1, MYBPC2, POMK, TMEM108, PIGK, URB1, TRARG1, CCKBR, NHSL2, SRF, DNHD1, WHRN, FAT4, BCORL1, AKAP6, IARS1, ATP6AP1, RIMS4, MYD88, HDAC9, CCDC142, VPS13B, MYO3B, NRXN3, RTL9, ZBTB49, SLC10A4, C11orf87, COL15A1, TEP1, ZFHX4, DCLK1, FGFBP3, SEL1L3, VPS8, NFE2L1, NCKIPSD, TRPA1, SLC24A5, FOXA3, OR51G2, ITGAD, NISCH, KLRG2, RNF128, BIRC7, CNTROB, ADNP2, PCDHB4, PRRC2A, CDX2, ROBO1

Column: 41598_2017_5960_MOESM3_ESM.xlsx-Supplementary_Table_3-Unnamed_334
Caption: kinase substrates from PhosphoSitePlus6, we generated high, medium and low stringency consensus motifs for **3**  Supplementary Table 3
Genes (78): BIRC2, MYBPC1, EXOSC2, LIPF, ATP10B, ADCY4, OTOG, B3GAT3, RYR1, STAG1, CYP4F22, MYO5A, TTLL13, XAB2, KLHL17, NR5A2, EFR3B, ADCY5, PTPRF, HSD17B4, EFR3A, NDUFS7, DIS3L, DNAH5, ANKRD36B, ADCY8, KCNK9, TAS1R1, HELZ2, CASS4, TTC21B, CKAP2L, ADCY7, PDHB, ADCY9, DUOX2, PTPRD, ADA, ADCY2, FLT1, HR, C6orf132, PKD1L1, PSMD10, ADCY6, TDRD9, TULP4, OR52K2, DGKE, CFAP47, MCM4, FAT2, OR52K1, ROBO3, VWA8, LOC102724197, FAM120B, PFN1, CALHM4, FLT4, ZBED4, ADCY1, HNRNPK, SOS2, ATG2A, ST8SIA3, KCNH6, POFUT4, TMEM33, PRKAG2, CLDND1, CDC16, KDR, CARNMT1, PAEP, PTPRG, DENND1B, TERB1

Column: 41598_2017_5960_MOESM3_ESM.xlsx-Supplementary_Table_3-Unnamed_335
Caption: kinase substrates from PhosphoSitePlus6, we generated high, medium and low stringency consensus motifs for **3**  Supplementary Table 3
Genes (308): MMGT1, TFEB, PLEKHG3, ATP8B2, MACF1, AAAS, GOLGB1, MNMIP1, RARS1, SYNPO, TCOF1, VWA8, USH1C, TTC13, ARHGEF39, PELP1, AGBL3, TRAPPC10, DUX3, MATR3, CDK19, PRDX4, CFAP221, IGSF10, LMO7, TRAF3IP2, CGN, SUGP1, PGR, MTMR14, BCAS2, H3C1, CFAP92, PGLYRP2, UNC13D, NHSL1, LMTK2, NRDE2, CD19, RP1L1, PSMD4, LAMC1, PLCB3, C2CD4C, TLN2, ITIH3, KLC1, SHE, MDC1, USP19, SLX4IP, IL11, CENPF, JUND, TSGA10, CABIN1, ALK, BIVM-ERCC5, STARD9, FOXP2, MICAL3, ESR2, ACOD1, OTUD7B, HP1BP3, NYNRIN, TNRC18, SLC7A6OS, H3-5, JUNB, H3-4, DPP10, NAV2, LAMA4, IGLL5, PRRT4, C1orf56, HUWE1, PPP4R3A, CDV3, IRX4, RHBDL2, UBN2, RNF213, NCKAP5, OR52E2, CSPG4, OBSCN, USP14, FKBP15, TRIO, PKLR, INSYN1, FRY, CLCA4, FNDC1, RTL9, PNN, MACO1, EPN2, YTHDC1, ZCCHC17, RRBP1, UBE2O, PA2G4, HLX, PUM2, TONSL, CFAP46, CTTNBP2, RPH3AL, HOMEZ, PSD3, RYR3, TUFM, CPLANE1, RESF1, MYO7B, ZC3H11A, JUN, ALX3, SYNRG, THPO, GJA3, SLC9A5, ATF2, RIMS1, CXXC5, AAK1, PDE8B, SLX4, EDEM3, BTBD7, RPRD2, NOL7, ADGRG3, KLHL33, XKR6, CACNA1G, LAMB4, STIM1, FAM181B, DBR1, ZNF215, DUX1, MROH1, CCDC170, ESPL1, ACE2, WWC1, RPRM, LDB2, PYM1, UBXN7, GRID2, LYLDT1, H3C15, SNAPC4, GAMT, TCP11, PRG4, EIF3CL, ZNF318, NIBAN1, EPPK1, GPAT2, COIL, GORASP1, BASP1, FCRLB, HIBCH, MRTFA, UPRT, NLGN3, CEP128, ADAP2, TMEM185B, RAD51B, ANKRD63, NPM1, PERM1, CCDC191, PRDM4, RBM28, CCNP, PRMT2IP, CREB5, GCFC2, FHAD1, EZH1, TMPRSS15, ARHGEF28, SPTBN4, UNC45A, TRAF3IP3, PRX, ABCC5, SCAND3, AMOTL1, BRWD1, TNIK, MUC19, NANOS3, CDCA2, PPIP5K1, SNX30, OTUD7A, SYTL1, RPTOR, SNX8, SGO1, ZNF229, ZNF407, CTAGE1, RAPGEF6, CASP2, PIK3C2A, PCDHGB4, ZCCHC8, TP53, NBL1, ARHGEF5, DGKH, PPM1D, ZNF629, LCA5L, H3-7, TOP6BL, ADGRV1, SHOC1, PTPN6, MYOM2, SLC35H1, TRPS1, POLI, SPRY2, NFATC2IP, STX19, XIRP2, TGOLN2, ZNF773, ERCC5, XKR4, SYDE1, EIF3C, ATF7, SPTBN5, CCDC77, CEP250, CDK5RAP2, CYP4Z1, DUX5, ZNF419, BLM, KMT2D, NRG2, SPEN, TULP4, PCDH9, L3MBTL3, LRSAM1, MOV10, PLEKHM1, PCF11, TTF2, USP21, SNX5, NDNF, TMEM116, TP53BP1, RIC8A, DYNC1H1, RPN1, RTTN, VRK1, ZNF652, MAPK10, IGFBP6, OBI1, PRDM2, ANKRD24, NYAP2, AKNA, GIT1, VWA3A, SWAP70, TBCCD1, ANK2, USP43, STX10, GCN1, CDKN2AIP, CCT2, MAP3K4, RANBP6, ITGAX, H3-3A, U2AF2, GHDC, DUT, PLPPR4, JSRP1, ABR, PRSS55, TBC1D9B, NEXMIF, GRM5, GLYATL1B

Column: 41598_2017_5960_MOESM3_ESM.xlsx-Supplementary_Table_3-Unnamed_336
Caption: kinase substrates from PhosphoSitePlus6, we generated high, medium and low stringency consensus motifs for **3**  Supplementary Table 3
Genes (25): PAGE1, COIL, CEP295NL, ARHGAP5, PPP2R2C, ANKS1B, TSN, TRIM66, GRIN2A, TP53, ST18, TSBP1, ITGAX, FOXH1, SRCIN1, HUWE1, IGF2BP2, ABCC12, PAPOLA, USP25, FSIP2, SERPINE3, PPP2R2D, ANKRD27, FNDC8

Column: 41598_2017_5960_MOESM3_ESM.xlsx-Supplementary_Table_3-Unnamed_338
Caption: kinase substrates from PhosphoSitePlus6, we generated high, medium and low stringency consensus motifs for **3**  Supplementary Table 3
Genes (5): HSP90AA1, CDK3, HSP90AB1, CDK2, CDK1

Column: 41598_2017_5960_MOESM3_ESM.xlsx-Supplementary_Table_3-Unnamed_339
Caption: kinase substrates from PhosphoSitePlus6, we generated high, medium and low stringency consensus motifs for **3**  Supplementary Table 3
Genes (85): PLCH1, ITPRID2, PRAMEF27, GNA15, PTPN22, PRKD2, PRAMEF25, DAND5, RFX6, NEK2, COPG2, MUC16, AP3B1, PRAMEF5, SLC12A5, PHF2, SYT2, CRTC2, SLC12A6, DOCK3, SLC12A4, SYT6, ALK, FSD1L, HDAC9, CLIC2, ITFG1, LIPC, PRAMEF9, WNK4, PRKCI, RSF1, DNAAF5, PRKD3, RAPGEF6, WNK1, RTN4IP1, SYNPO2, KLHL41, PLK2, AP3B2, PTPN1, BAHCC1, PTPRZ1, BRD10, MBOAT2, FLRT1, ADARB1, TLR1, PRKD1, KANSL2, WNK2, DOCK9, XIRP2, VMP1, NT5C3A, MUC19, KCNJ15, SH2B1, VPS36, SYNJ1, GCK, NR1H2, CD1D, PRAMEF4, PCM1, WNK3, SLC12A2, BACE2, PSTPIP1, XXYLT1, CYP2R1, ELK4, PRAMEF6, OXSR1, GRIP2, CECR2, SPATA31F1, RUNDC1, WDFY3, TGM5, STK39, TOGARAM2, TRIP12, ALS2

Column: 41598_2017_5960_MOESM3_ESM.xlsx-Supplementary_Table_3-Unnamed_340
Caption: kinase substrates from PhosphoSitePlus6, we generated high, medium and low stringency consensus motifs for **3**  Supplementary Table 3
Genes (5): WNK2, CCDC88C, STK39, WNK1, WNK4

Column: 41598_2017_5960_MOESM3_ESM.xlsx-Supplementary_Table_3-Unnamed_341
Caption: kinase substrates from PhosphoSitePlus6, we generated high, medium and low stringency consensus motifs for **3**  Supplementary Table 3
Genes (12): SLC12A3, SLC12A2, WNK3, YEATS2, WNK2, WNK4, SLC12A6, GDAP1L1, SLC12A1, WNK1, SLC12A4, CCNB3

Column: 41598_2017_5960_MOESM3_ESM.xlsx-Supplementary_Table_3-Unnamed_342
Caption: kinase substrates from PhosphoSitePlus6, we generated high, medium and low stringency consensus motifs for **3**  Supplementary Table 3
Genes (6): ZFC3H1, WNK4, STK39, OXSR1, RAB11FIP2, CLDN7

Column: 41598_2017_5960_MOESM3_ESM.xlsx-Supplementary_Table_3-Unnamed_343
Caption: kinase substrates from PhosphoSitePlus6, we generated high, medium and low stringency consensus motifs for **3**  Supplementary Table 3
Genes (211): KLF8, ERO1B, MIA3, ANXA2, APC, SEMA6A, FH, PTRH2, MTMR6, CDK1, VMA12, ATR, LYST, CARD6, MBTPS2, EEF1AKMT1, CDKN1B, TLE6, SPIRE2, SHANK1, FBXO21, IQSEC2, KDM3A, XRCC5, CEP170B, TNKS, CDK2, PTPN6, PTK2, BTRC, CNTRL, PDIA4, ZNF800, LOXL1, GPR149, TNRC18, CYP2E1, NOXRED1, SLTM, COL4A5, ATG2B, PAMR1, MYO10, EEF1AKMT3, CNTN4, HAVCR2, KIAA1958, TSPOAP1, MAP3K19, SFSWAP, LACTB, UTS2B, WWC3, DNAH17, GRID2, PIEZO2, NFAM1, PIEZO1, COL11A2, WT1, HNRNPH3, MTMR12, MNDA, NUFIP2, LAMB1, PFDN6, ARHGAP11A, WBP2, ALPK2, PADI3, ACSS1, ARHGEF11, XIRP2, CDC37, HCK, SNX9, SH3PXD2B, CDK3, SORBS1, NEFM, POLR1A, LMTK3, LCK, COL6A2, DCBLD1, CHST11, NOS2, PLAAT4, SIX2, KRI1, MX2, CCDC160, VCAN, LONP1, SRC, CPXCR1, ZNF804B, CLNK, GLI3, MAG, DNAH8, NIPAL2, HPDL, PTGES2, PRKCD, FBXW11, ZC3H15, CNTN1, GGACT, LAMB4, ARHGEF28, NKX6-3, MYO15A, MPDU1, PADI2, CBX1, CEP295, YES1, TTN, LIME1, MUC4, EWSR1, LCT, STEAP2, FOXJ2, ADGRL1, AVIL, SSBP3, ACSL6, APOB, ITGA2B, PHF8, RIOX1, CPA6, TMEM131L, TBC1D24, ATXN2, PAQR7, FYN, CDK11A, KIAA1549, ACOX1, LMO7, IRX2, NOS1, LRRC23, CDK13, GRIK1, GTPBP6, KRABD2, EPPK1, CTNNA3, SMG1, TMEM176A, SPP1, RUVBL1, PCDH12, DAPP1, YARS2, ZMIZ2, URB1, LRPPRC, LYN, CEP83, DPYSL4, CORO2A, PIK3CB, SH3TC1, MACO1, CDK12, TLN1, CCDC136, PADI4, FAM178B, ADAM28, KMT5A, ILF2, SIN3B, CACNA1E, DTX4, CDK11B, OVGP1, TMEM200C, PDLIM1, RHBDL2, DPYSL2, ADGRV1, RPL9, SIX1, LLGL1, CDK4, FERMT2, OR52E1, MRPL52, FSTL5, CNTN5, PGM1, C1orf52, BNC2, IRX1, MYO5B, TXK, SP140, PGS1, ATP2B1, SIPA1L1, EYS, TRPV3, GFRAL, GPN1, CWC22

Column: 41598_2017_5960_MOESM3_ESM.xlsx-Supplementary_Table_3-Unnamed_345
Caption: kinase substrates from PhosphoSitePlus6, we generated high, medium and low stringency consensus motifs for **3**  Supplementary Table 3
Genes (9): H3C1, H3-7, APAF1, POU3F1, PCYT2, H3C15, H3-3A, CHEK2, MAP3K20
